Paper: PMC13572798
Gene lists read by software from the paper's tables and supplementary files (Rummagene). Names were converted to human gene symbols, whatever the organism studied; row order is not kept.

Column: csbj.0213.f1.pdf-0-Gene
Genes (5): GAPDH, PLIN4, PDGFRA, ADIPOQ, PPARG
